Paper: PMC7775582
Gene lists read by software from the paper's tables and supplementary files (Rummagene). Names were converted to human gene symbols, whatever the organism studied; row order is not kept.

Column: fmolb-07-544895.nxml--Gene_markers
Caption: tissues was closely related to most of the immune marker sets of immune cells (**Table 2**)  Correlation analysis between PCOLCE and relate genes and markers of immune cells in TIMERCD8ACD8BCD3DCD3ECD2CD19CD79ACD86CSF1RCCL2CD68IL10NOS2IRF5PTGS2CD163VSIG4MS4A4ACEACAM8ITGAMCCR7KIR2DL1KIR2DL3KIR2DL4KIR3DL1KIR3DL2KIR3DL3KIR2DS4HLA-DPB1HLA-DQB1HLA-DRAHLA-DPA1CD1CNRP1ITGAXTBX21STAT1IFNGTNFGATA3STAT6STAT5AIL13BCL6IL21STAT3IL17AFOXP3CCR8STAT5BTGFB1PDCD1CTLA4LAG3HAVCR2GZMB
Genes (56): NRP1, ITGAX, IL10, KIR3DL2, STAT6, STAT1, CD8B, GATA3, CD86, KIR2DS4, IL13, IL17A, LAG3, IRF5, KIR3DL3, CD2, PTGS2, IL21, IFNG, CTLA4, KIR2DL1, CD1C, CD19, TNF, HLA-DRA, HLA-DPA1, MS4A4A, HLA-DQB1, CD79A, FOXP3, NOS2, STAT5B, CD68, CD3D, KIR2DL4, VSIG4, KIR2DL3, CCL2, TBX21, CD3E, TGFB1, CCR8, CD163, PDCD1, BCL6, HLA-DPB1, CEACAM8, STAT5A, CCR7, KIR3DL1, GZMB, CSF1R, STAT3, CD8A, ITGAM, HAVCR2
